Paper: PMC13749799
Source: Rummagene, which extracts columns of genes from supplementary tables. Genes are given as human symbols even where the study used another organism, and not in the table's order.

Column: 12885_2026_16732_MOESM1_ESM.docx-1-Supplementary_table_S2_Fifteen_genes_with_high_commonality_in_tumor_tissues_of_HNSC_STAD_READ_and_COAD
Genes (15): CATSPERH AKNAD1 C20orf144 SPMIP3 ERICH6B TEX19 MMP20 PPP1R2B ACTL8 LRTM3 CSTL1 DYNLT2 CAGE1 POTEE FREY1
